Paper: PMC5058743
Gene lists read by software from the paper's tables and supplementary files (Rummagene). Names were converted to human gene symbols, whatever the organism studied; row order is not kept.

Column: oncotarget-07-31111.nxml--Gene
Caption: were used as seed genes in the integrated network. In addition, the subnetwork included 17**4**  Hub genes in the PPI networkGRB2SMAD4HDAC4QKIKPNA1UBTFID2MAD2L1LSM1MBD2SNAPINFSCN1ANXA1ANAPC10UBE2G2SORBS2TARS
Genes (17): ANAPC10, ANXA1, FSCN1, GRB2, HDAC4, ID2, KPNA1, LSM1, MAD2L1, MBD2, QKI, SMAD4, SNAPIN, SORBS2, TARS1, UBE2G2, UBTF
